Source: Rummagene, which extracts columns of genes from supplementary tables. Genes are given as human symbols even where the study used another organism, and not in the table's order.

Genes (73): ASNS AURKA AVPI1 BEX2 BMP2 BUB1 BUB1B CABLES1 CCNB1 CCNG1 CDC20 CDC25A CDC25C CDCA2 CDCA8 CDK1 CENPA CENPW CHTF18 CKS1B CYP26B1 DDIT3 DUSP1 FAM32A FANCD2 FIGN GATA3 GEM GTSE1 H4C5 HERC5 HGF HJURP IQGAP3 JADE1 JMY JUN KIF15 KIF18B KIF2C KIFC1 KLF11 L3MBTL1 MAP2K6 MAPK6 MYO16 NEK2 NUF2 PBK PER2 PHGDH PIWIL4 PLD6 PLK1 PPM1D PPP1R15A PRC1 PROX1 PTTG1 RASSF2 SACK1D SEPTIN6 SIK1 SIRT1 SKA1 SPAG5 TACC3 TGFB2 TOP2A TPX2 UBE2C USP44 WEE1
Column: supp_fj.14-267195_Supplemental_Table2.docx-0-Gene_symbol
Caption: Supplemental Data

Paper: PMC4396614
